Gene lists read by software from the paper's tables and supplementary files (Rummagene). Names were converted to human gene symbols, whatever the organism studied; row order is not kept.

Genes (76): ACOD1, CDKN1C, CNR2, CXCL2, CXCL3, DENND5A, DUSP10, EDNRB, EPS8L1, ERRFI1, FCER1G, FCRLB, FES, FGD3, FGF13, GCH1, GCSAM, GIMAP7, GLI3, GLUL, HGF, ICAM1, IFIH1, IL12A, IL15, IL15RA, IL23A, IL27, IL2RA, IRF1, IRF4, IRF7, ITGAL, JAK3, KL, KLF5, LILRB2, LTA, MAFB, MARCKS, NFKBIA, NKX3-1, NLRP3, NOD2, NPFF, P2RY2, P2RY6, PDGFRA, PMAIP1, PREX1, PRKCE, PTGER3, PTGS2, PTK2B, PTPN2, PTPRU, RAPGEF2, RASAL3, RASGRP4, RELA, RIPK2, S100A8, S100A9, SAA1, SAMSN1, SCN1B, SIPA1L1, SMAP2, SNX18, SOD2, STAT4, STAT5A, TLR8, TRIB3, TRPV4, WNT5A
Column: ppat.1005705.s002.xlsx-TLRIFNG_ClueGOResults3_Function-Unnamed_20

Genes (81): ACOD1, CFB, CXCL1, CXCL3, CXCL6, DIRAS2, EDN1, ENPP2, ENPP4, ERRFI1, FEZ1, FGD3, FGF13, GAB2, GCH1, GIMAP7, GRIK1, HCK, HGF, ICAM1, IL10RA, IL12A, IL12RB1, IL23A, IL2RA, IL7, IRF1, IRF4, IRF7, JAK3, KL, KLF2, LILRB2, LRRK2, LTA, MEFV, NKX3-1, NLRP3, NOD2, NOTCH2, NPFF, P2RX4, PAG1, PANX1, PDCD1LG2, PDE4B, PDGFRA, PIK3CD, PRKCE, PRLR, PTGER3, PTGS2, PTK2B, PTPN2, PTPRU, RAPGEF2, RASAL3, RASGRP4, RELA, RGS14, RIPK2, RIPK3, S100A8, S100A9, SCARF1, SEMA4D, SNX10, SNX18, SOCS1, STAT3, STAT5A, STMN3, SYTL3, SYTL4, TCF7L1, TESPA1, TRAF1, TRPV4, UBE2D1, WAS, ZFP36
Column: ppat.1005705.s002.xlsx-TLRIFNG_ClueGOResults3_Function-Unnamed_21

Genes (70): CFH, CXCL2, CXCL6, DACH1, DOCK4, EDNRB, FCER1G, FGD3, FGF13, GAB2, GADD45B, GCH1, GCSAM, GIMAP7, HCAR2, HCK, HNMT, ICAM1, IL12A, IL12RB1, IL13RA1, IL27, IL2RA, IL7, IRF6, IRF7, ITGAL, ITK, KLF4, KLF5, LILRB2, LITAF, LRRK2, MAFB, MYLIP, NEDD4, NLRP3, PANX1, PARD3, PDCD1LG2, PDE4B, PDGFRA, PLD1, PLSCR1, PMAIP1, PRKCE, PTGER3, PTGER4, PTK2B, RALGDS, RAPGEF2, RASAL3, RASGRP4, RGS3, RIPK2, RPS6KA5, S100A1, S100A10, S100A8, S100A9, SCARF1, SCN1B, SOCS1, SOCS3, STAT5A, SYTL4, TRAF1, TRIM25, TRPV4, WNT5A
Column: ppat.1005705.s002.xlsx-TLRIFNG_ClueGOResults3_Function-Unnamed_22

Genes (67): CHN1, CXCL3, DACH1, DOCK4, DUSP10, FCER1G, FES, FGF13, FLT3LG, GADD45B, GCH1, GIMAP7, HGF, ICAM1, IL12RB1, IL15, IL15RA, IL23A, IL7, IRF1, IRF7, JAK3, KLF4, KLF5, LAMA4, LILRB2, LITAF, LMCD1, LRRK2, LTA, N4BP1, NOD2, PDE4B, PDGFRA, PIK3CD, PLSCR1, PMAIP1, PPP3CC, PREX1, PRKCE, PRLR, PTGER2, PTGER4, PTGS2, PTK2B, PTK6, PTPN2, RAPGEF2, RASAL3, RASGRP2, RHOU, RIPK2, RIPK3, S100A10, S100A8, S100A9, SAA1, SCN1B, SEMA4D, STAT5A, TCF7L1, TESPA1, TRIM25, TSC22D3, WAS, WNT5A, ZFP36
Column: ppat.1005705.s002.xlsx-TLRIFNG_ClueGOResults3_Function-Unnamed_23

Genes (66): ACOD1, CLEC6A, CXCL6, DNAH2, EDN1, FEZ1, FOXP4, GADD45B, GBP1, GIMAP7, GLUL, ICAM1, IGFBP4, IL10RA, IL13RA1, IL15, IL15RA, IL23A, IL27, IRF1, IRF4, IRF7, ITGAL, KCNE5, KLF4, LILRB2, LRRK2, LTA, MCC, NAMPT, NCF1, NEDD4, NFKBIA, NOD2, NOTCH1, PLAT, PMAIP1, PREX1, PTAFR, PTGER3, PTGER4, PTGS2, PTK2B, PTPN2, RAB27A, RASAL3, RASGRP2, RASGRP4, RELA, RIPK2, RIPK3, S100A10, S100A12, S100A8, S100A9, SAA1, SEMA4D, SIPA1L1, STAT3, SYTL4, TESPA1, TLR8, TNNT1, TRPV4, WNT5A, ZBTB18
Column: ppat.1005705.s002.xlsx-TLRIFNG_ClueGOResults3_Function-Unnamed_24

Genes (63): ACOD1, CTSL, DOCK4, DUSP10, EDNRB, EPS8L1, FGF13, GBP3, GIMAP5, GRIK1, ICAM1, IL12A, IL15, IL23A, IL27, IRF4, IRF7, JAK3, KL, LAMA4, LILRB2, LITAF, LRRK2, LTA, MAFB, MAGI3, NEDD4, NFKBIA, NLRP3, NOD2, NPFF, PDCD1LG2, PDE4B, PLEKHG2, PLSCR1, PREX1, PTGER4, PTGS2, PTK2B, PTK6, RALGDS, RAPGEF2, RASGRP2, RASGRP4, RELA, RGS14, RIPK2, RIPK3, S100A8, S100A9, SAA1, SEMA4D, SIPA1L1, SMAP2, STAT3, TCF7L1, TLR8, TRPV4, TSHZ3, TXN, UBE2D1, WNT5A, ZC3H12A
Column: ppat.1005705.s002.xlsx-TLRIFNG_ClueGOResults3_Function-Unnamed_25

Genes (58): ACOD1, DIRAS2, EDN1, EDNRB, ENPP2, ERRFI1, FPR2, GCH1, GLI3, HCK, HGF, IL15, IL23A, IL27, IL2RA, IRF6, KCNE5, KLF2, LILRB2, LRRK2, MAPK8IP2, MCC, MUC1, NFKBIA, NLRP3, NOD2, NOTCH1, NOTCH2, P2RX4, PAG1, PDGFRA, PIK3CD, PREX1, PRKCE, PTGS2, PTK2B, PTPN2, RAPGEF2, RASAL3, RASGRP4, RELA, RGS14, RGS16, RIPK2, RUNX2, S100A8, S100A9, SAA1, SEMA4D, SIPA1L1, SMAP2, SOD2, STMN3, TFAP2A, TRIM25, TRPV4, WNT5A, ZC3H12A
Column: ppat.1005705.s002.xlsx-TLRIFNG_ClueGOResults3_Function-Unnamed_26

Genes (56): DLL1, EDNRB, ELF3, EPB41L5, FGD3, GLI3, HCK, HGF, IGFBP4, IL23A, IL2RA, INSIG2, IRF1, IRF7, JAK3, KLF4, LITAF, LTA, MEIS3, MT1X, NAMPT, NKX3-1, NOD2, P2RY2, P2RY6, PDCD1LG2, PDE4B, PIK3CD, PLD1, PREX1, PRKCE, PRLR, PTGER4, PTK2B, PTPN2, PTPRU, RAPGEF2, RASAL3, RASGRP2, RELA, RGS16, RGS3, RHOU, RIPK2, RIPK3, S100A8, S100A9, SAA1, SCN1B, SECTM1, STAT5A, STMN3, TFAP2A, TRIB3, TRPV4, WNT5A
Column: ppat.1005705.s002.xlsx-TLRIFNG_ClueGOResults3_Function-Unnamed_27

Genes (49): ACOD1, EDN1, ENPP2, FCER1G, FGF13, HGF, HLA-E, HLA-G, ICAM1, IL12A, IL7, IRF4, IRF7, KLF2, LAMA4, LTA, NEDD4, NFE2L2, NLRP3, NOTCH1, PANX1, PDE4B, PDGFRA, PLEKHG2, PLSCR1, PRKCE, PTK2B, PTPN2, RAPGEF2, RASAL3, RASGRP2, RASGRP4, RELA, RGS14, RGS3, RINL, RIPK2, RIPK3, RPS6KA5, S100A10, S100A8, S100A9, SAA1, SAMSN1, STAT5A, SYTL4, TCF7L1, TFAP2A, WNT5A
Column: ppat.1005705.s002.xlsx-TLRIFNG_ClueGOResults3_Function-Unnamed_28

Genes (49): EPB41L5, FCER1G, FGF13, FPR2, GADD45B, IFIH1, IL12A, IL15, IL23A, IRF1, IRF7, ITGAL, JAK3, KLF4, MCC, NCF1, NFE2L2, NFKBIA, NKX3-1, NOD2, NOTCH2, P2RY6, PMAIP1, PREX1, PRKCE, PTGER2, PTPN2, PTPRU, RAPGEF2, RASAL3, RASGRP2, RASGRP4, RGS14, RINL, RIPK2, RIPK3, RPS6KA5, RUNX2, S100A10, S100A12, S100A8, S100A9, SAV1, SEMA4D, STAT5A, SYTL4, TESPA1, TSC22D3, WNT5A
Column: ppat.1005705.s002.xlsx-TLRIFNG_ClueGOResults3_Function-Unnamed_29

Genes (53): ACOD1, FCER1G, FCGR3A, GCNT1, GGT5, HGF, IL10RA, IL12A, IL12RB1, IL23A, IRF4, JAK3, KLF2, KLF5, LILRB2, LTA, NFKBIA, NKX3-1, NLRP3, NOD2, P2RX4, PDCD1LG2, PDGFRA, PTGER2, PTGER3, PTGER4, PTK2B, RALGDS, RASAL3, RASGRP2, RASGRP4, RELA, RGS14, RGS16, RHOU, RIPK2, RIPK3, RPS6KA5, RUNX2, S100A10, S100A12, S100A8, S100A9, SAA1, SEMA4D, SERPINB9, SIPA1L1, SOCS1, STAT5A, TCF7L1, TNNT1, TXN, WNT5A
Column: ppat.1005705.s002.xlsx-TLRIFNG_ClueGOResults3_Function-Unnamed_30

Genes (49): FCRLB, FES, GCSAM, HCK, ICAM1, IL12A, IL12RB1, IL15, IRF7, ITGAL, KL, KLF4, LILRB2, LITAF, MEFV, NLRP3, NOD2, NOTCH1, P2RY2, PMAIP1, PRKCE, PRLR, PTGER3, PTGER4, PTGS2, RAB12, RAB27A, RAPGEF2, RASGRP2, RASGRP4, RGS14, RGS16, RGS3, RIPK2, RIPK3, RRAS, S100A10, S100A12, S100A8, S100A9, SEMA4D, SIPA1L1, SMAP2, SOCS3, STAT5A, TCF7L1, TESPA1, TRIM25, WNT5A
Column: ppat.1005705.s002.xlsx-TLRIFNG_ClueGOResults3_Function-Unnamed_31

Genes (43): FGF13, GLI3, IGFBP4, IL12RB1, IL15, IL15RA, ITGAL, JAK3, KYNU, LITAF, LTA, NAMPT, NFE2L2, NOD2, NOTCH1, NOTCH2, P2RX4, P2RY6, PANX1, PTAFR, PTGER4, PTGES, PTK2B, RAB24, RASGRP4, RGS14, RGS16, RGS3, RHEBL1, RUNX2, S100A10, S100A12, S100A8, S100A9, SAA1, SEMA4D, SIPA1L1, SMAP2, STAT3, STMN3, TCF7L1, TESPA1, ZC3H12A
Column: ppat.1005705.s002.xlsx-TLRIFNG_ClueGOResults3_Function-Unnamed_32

Genes (41): DRC4, GAB2, HCK, IL12A, IL15, IL23A, JAK3, LILRB2, LMCD1, MEFV, MT1X, MUC1, NKX3-1, NLRP3, P2RX4, P2RY2, PDE4B, PRKCE, PTGES, PTGS2, PTK2B, PTPRK, RAB27A, RELA, RGS14, RGS16, RGS3, RHEBL1, RINL, S100A8, S100A9, SAA1, SBNO2, SEMA4D, SMAP2, SMARCD3, SNX10, SNX18, STAT4, TAGAP, TESPA1
Column: ppat.1005705.s002.xlsx-TLRIFNG_ClueGOResults3_Function-Unnamed_33

Genes (40): GADD45B, GCNT1, HGF, IL15, IL23A, IL27, KL, LRRK2, NEDD4, NFKBIA, NLRP3, NOD2, PANX1, PDGFRA, PLD1, PTGER4, PTGS2, PTK2B, PTPN2, PTPRU, RALGDS, RELA, RGS14, RGS16, RGS3, RHEBL1, RINL, RIPK2, RND1, S100A10, S100A9, SAA1, SIPA1L1, SLC7A2, SNX18, SOCS3, STAT5A, STMN3, TRPM4, WNT5A
Column: ppat.1005705.s002.xlsx-TLRIFNG_ClueGOResults3_Function-Unnamed_34

Genes (38): GCSAM, ICAM1, IL23A, IL27, IL2RA, LITAF, MAGI3, NFE2L2, NKX3-1, NLRP3, NOD2, NOTCH1, PAG1, PDE4B, PIK3CD, PMAIP1, PRKCE, PTGS2, PTPN2, PTPRK, RAPGEF2, RELA, RGS16, RGS3, RHEBL1, RHOBTB3, RIPK2, RIPK3, RND1, S100A10, SEMA4D, SMAP2, STAT5A, STMN3, SYTL4, TCF7L1, TLR8, WNT5A
Column: ppat.1005705.s002.xlsx-TLRIFNG_ClueGOResults3_Function-Unnamed_35

Genes (42): GIMAP5, GLI3, IL12A, IL2RA, IL7, IRF1, ITGAL, LMCD1, MAPK8IP2, NKX3-1, NLRP3, NOD2, NOTCH1, NPFF, PDCD1LG2, PLAT, PLD1, PRKCE, PRLR, PTGER2, PTGER4, PTPRK, PTPRU, RAB27A, RASAL3, RGS3, RHEBL1, RHOBTB3, RINL, RIPK2, RIPK3, RPS6KA5, S100A10, S100A8, SEMA4D, SIPA1L1, STMN3, TCF7L1, TESPA1, TRIM25, UBE2D1, WNT5A
Column: ppat.1005705.s002.xlsx-TLRIFNG_ClueGOResults3_Function-Unnamed_36

Genes (37): ACOD1, HCK, IL23A, IRF1, IRF4, KL, LRRK2, MEIS3, NOD2, PANX1, PDCD1LG2, PDGFRA, PLSCR1, PRKCE, PRLR, PTAFR, PTGER2, PTGER3, PTGS2, PTPRU, RAPGEF2, RASGRP2, RHOBTB3, RINL, RND1, RPS6KA5, RRAS, RUNX2, S100A1, S100A8, S100A9, SEMA4D, SIPA1L1, SMAP2, TESPA1, WNT5A, ZFP36
Column: ppat.1005705.s002.xlsx-TLRIFNG_ClueGOResults3_Function-Unnamed_37

Genes (32): HGF, IRF4, IRF7, ITGAL, KLF4, MAGI3, NEDD4, PDE4B, PDGFRA, PLAT, PLSCR1, PRKCE, PRLR, PTGER3, PTGER4, PTGS2, PTK2B, RAPGEF2, RASGRP4, RINL, RIPK3, RND1, S100A10, S100A8, S100A9, SELPLG, SEMA4D, SERPINA1, SIPA1L1, SMAP2, SNX18, TSHZ3
Column: ppat.1005705.s002.xlsx-TLRIFNG_ClueGOResults3_Function-Unnamed_38

Genes (34): ACOD1, HLA-E, ICAM1, IRF7, KL, KLF4, LITAF, MAPK8IP2, NKX3-1, PLAT, PTAFR, PTGER3, PTGER4, PTGES, PTGS2, PTK2B, PTPN2, PTPRK, RAPGEF2, RHEBL1, RND1, RRAS, RUNX3, S100A10, S100A9, SEMA4D, SERPINA1, SMAP2, SNX18, SOCS1, SOD2, STAT3, STMN3, ZC3H12A
Column: ppat.1005705.s002.xlsx-TLRIFNG_ClueGOResults3_Function-Unnamed_39

Genes (32): ACOD1, HLA-F, IL12A, JAK3, KLF4, KLF5, LMCD1, MEIS3, NOD2, PRKCE, PTGER4, PTGES, PTGS2, PTK2B, PTK6, PTPRU, RASGRP4, RELA, RHOBTB3, RIPK2, S100A10, SAA1, SAV1, SEMA4D, SIPA1L1, SNX18, SOCS3, SOD2, STMN3, TCF7L1, TFAP2A, WNT5A
Column: ppat.1005705.s002.xlsx-TLRIFNG_ClueGOResults3_Function-Unnamed_40

Genes (28): HLA-G, IL23A, JDP2, LAMA4, LILRB2, LRRK2, LTA, NEDD4, NOTCH1, PTGER2, PTGS2, PTPN2, RAPGEF2, RELA, RGMA, RHOU, RIPK2, RIPK3, SCN1B, SEMA4D, SIPA1L1, SMAP2, SNX18, SOD2, STAT3, STMN3, TCF7L1, WNT5A
Column: ppat.1005705.s002.xlsx-TLRIFNG_ClueGOResults3_Function-Unnamed_41

Genes (26): IFIH1, ITGAL, KLF4, LITAF, LRRK2, MAGI3, MEFV, NKX3-1, NOTCH2, PTGER3, PTK2B, PTPN2, PTPRK, RIPK2, RIPK3, RND1, S100A8, SIPA1L1, SMAP2, SNX18, STAT4, STAT5A, SYCP2, TFAP2A, WNT5A, ZC3H12A
Column: ppat.1005705.s002.xlsx-TLRIFNG_ClueGOResults3_Function-Unnamed_42

Genes (28): IGFBP4, KLF4, LILRB2, LTA, MAPK8IP2, MCC, NAIP, NOD2, P2RX4, PTGER4, PTPN2, RAPGEF2, RELA, RIPK3, RPS6KA5, RRAS, RUNX2, S100A12, S100A8, S100A9, SMAP2, SNX18, STAT5A, STMN3, SYTL4, TFAP2A, WNT5A, ZC3H12A
Column: ppat.1005705.s002.xlsx-TLRIFNG_ClueGOResults3_Function-Unnamed_43

Genes (27): IL12A, KLF5, LRRK2, MEFV, MEIS3, NCF1, NOD2, NOTCH1, PAG1, PTGES, PTPRU, RELA, RIPK2, RPS6KA5, RRAS, S100A10, S100A12, S100A8, S100A9, SAMSN1, SCN1B, SNX18, STMN3, TP53INP2, TRIB3, WNT5A, XIRP1
Column: ppat.1005705.s002.xlsx-TLRIFNG_ClueGOResults3_Function-Unnamed_44

Genes (21): IL12RB1, LAMA4, MAFB, MUC1, NFKBIA, NFKBIZ, NOTCH1, NOTCH2, PDGFRA, PTGS2, RELA, RIPK2, RIPK3, RUNX3, S100A8, S100A9, SAA1, SEMA4D, SLAMF7, STMN3, WNT5A
Column: ppat.1005705.s002.xlsx-TLRIFNG_ClueGOResults3_Function-Unnamed_45

Genes (23): IL15, LRRK2, NEDD4, NFE2L2, NLRP3, P2RX4, P2RY6, PMAIP1, PTK2B, RIPK2, RPS6KA5, S100A12, S100A8, S100A9, SERPINA1, SIPA1L1, SLC7A2, SMARCD3, STAT3, STAT5A, STK26, TYMP, ZC3H12A
Column: ppat.1005705.s002.xlsx-TLRIFNG_ClueGOResults3_Function-Unnamed_46

Genes (21): IL23A, MCC, NEDD4, NFE2L2, NFKBIA, NOD2, PAG1, PARD3, PRKCE, PTK6, S100A12, S100A8, S100A9, SAA1, SECTM1, SELPLG, SMAP2, SOD2, STAT5A, TFAP2A, ZFP36
Column: ppat.1005705.s002.xlsx-TLRIFNG_ClueGOResults3_Function-Unnamed_47

Genes (18): IRF1, NFKBIA, NKX3-1, NOD2, NOTCH1, PDE4B, PDGFRA, PRLR, PTPRU, S100A8, S100A9, SEMA4D, SERPINA1, SOCS1, STAT5A, STMN3, TCF7L1, WNT5A
Column: ppat.1005705.s002.xlsx-TLRIFNG_ClueGOResults3_Function-Unnamed_48

Genes (20): IRF4, NKX3-1, NLRP3, NOTCH1, NOTCH2, PDGFRA, PLD1, PMAIP1, PTK2B, RELA, S100A9, SAA1, SOCS1, SOCS3, TAGAP, TESPA1, TLR8, TRAF1, TRPM4, WNT5A
Column: ppat.1005705.s002.xlsx-TLRIFNG_ClueGOResults3_Function-Unnamed_49

Genes (18): IRF7, NLRP3, NOD2, NOTCH2, NPFF, P2RY6, PIK3CD, PLSCR1, PRKCE, RAPGEF2, RIPK2, SAA1, SCN1B, SOCS3, SOD2, TRIM25, WNT5A, ZC3H12A
Column: ppat.1005705.s002.xlsx-TLRIFNG_ClueGOResults3_Function-Unnamed_50

Genes (16): ACOD1, NOD2, PARD3, PDGFRA, PIK3CD, PLAT, PMAIP1, PRLR, RASGRP4, S100A8, SBNO2, SEMA4D, STAT3, TRPM4, WNT5A, ZC3H12A
Column: ppat.1005705.s002.xlsx-TLRIFNG_ClueGOResults3_Function-Unnamed_51

Genes (16): ITGAL, NOTCH1, PDE4B, PLA2G4C, PLAT, PREX1, PRKCE, PTGS2, RELA, S100A9, SCARF1, SLC7A2, STAT4, STAT5A, TRPM2, WNT5A
Column: ppat.1005705.s002.xlsx-TLRIFNG_ClueGOResults3_Function-Unnamed_52

Genes (16): ITK, NOTCH2, PDGFRA, PLSCR1, PTGER2, PTGER4, PTGS2, PTK2B, RIPK2, SERPINA1, SLC7A2, SOCS1, STAT5A, TRIB3, TRPM4, ZC3H12A
Column: ppat.1005705.s002.xlsx-TLRIFNG_ClueGOResults3_Function-Unnamed_53

Genes (16): JAK3, P2RX4, PIK3CD, PMAIP1, PTAFR, PTGER3, PTGS2, PTK2B, RAPGEF2, RIPK3, SERPINB9, SOCS3, STAT5A, TYMP, WNT5A, ZFP36
Column: ppat.1005705.s002.xlsx-TLRIFNG_ClueGOResults3_Function-Unnamed_54

Genes (14): KL, PDGFRA, PLAT, PRKCE, PTGER3, PTGER4, PTK2B, PTK6, RASGRP4, RUNX3, SOD2, STAT5A, WNT5A, ZC3H12A
Column: ppat.1005705.s002.xlsx-TLRIFNG_ClueGOResults3_Function-Unnamed_55

Genes (13): LITAF, PIK3IP1, PRKCE, PTGER3, PTGER4, PTGES, PTK6, PTPN2, RELA, S100A12, STAT3, TLR8, ZFP36
Column: ppat.1005705.s002.xlsx-TLRIFNG_ClueGOResults3_Function-Unnamed_56

Genes (11): LMCD1, PLEKHG2, PTGER4, PTGES, PTGS2, PTPRK, PTPRU, RGS14, S100A8, TCF7L1, UBE2D1
Column: ppat.1005705.s002.xlsx-TLRIFNG_ClueGOResults3_Function-Unnamed_57

Genes (10): LRRK2, PMAIP1, PTGS2, PTPRU, RAPGEF2, RELA, RIPK2, S100A9, TRIM25, WNT5A
Column: ppat.1005705.s002.xlsx-TLRIFNG_ClueGOResults3_Function-Unnamed_58

Genes (11): LTA, PREX1, PTK2B, PTPN2, RAPGEF2, RELA, RIPK2, RIPK3, SECTM1, WNT5A, ZFP36
Column: ppat.1005705.s002.xlsx-TLRIFNG_ClueGOResults3_Function-Unnamed_59

Genes (11): MAGI3, PRKCE, PTK6, PTPN2, RELA, RGS14, RIPK2, RUNX3, S100A12, SEMA4D, ZC3H12A
Column: ppat.1005705.s002.xlsx-TLRIFNG_ClueGOResults3_Function-Unnamed_60

Genes (9): MAPK8IP2, PRLR, PTPRK, RELA, RIPK2, RIPK3, S100A12, S100A8, STAT3
Column: ppat.1005705.s002.xlsx-TLRIFNG_ClueGOResults3_Function-Unnamed_61

Genes (10): MEIS3, PTGS2, PTPRU, RIPK2, RPS6KA5, RRAS, RUNX2, S100A8, S100A9, TESPA1
Column: ppat.1005705.s002.xlsx-TLRIFNG_ClueGOResults3_Function-Unnamed_62

Genes (9): NEDD4, PTK2B, RAPGEF2, RIPK3, S100A10, S100A12, S100A9, SERPINA1, TMOD2
Column: ppat.1005705.s002.xlsx-TLRIFNG_ClueGOResults3_Function-Unnamed_63

Genes (9): NFKBIA, PTPN2, RIPK2, RPS6KA5, S100A8, SAV1, SECTM1, SOD2, TRAF1
Column: ppat.1005705.s002.xlsx-TLRIFNG_ClueGOResults3_Function-Unnamed_64

Genes (9): NKX3-1, RALGDS, RIPK3, S100A12, S100A9, SCARF1, SEMA4D, TCF7L1, TRIM25
Column: ppat.1005705.s002.xlsx-TLRIFNG_ClueGOResults3_Function-Unnamed_65

Genes (9): NOD2, RAPGEF2, RRAS, S100A8, SAA1, SCN1B, STAT3, TLR8, TRPM4
Column: ppat.1005705.s002.xlsx-TLRIFNG_ClueGOResults3_Function-Unnamed_66

Genes (10): NOTCH1, RASAL3, S100A12, S100A9, SAA2, SELPLG, SEMA4D, TESPA1, TRIM25, WNT5A
Column: ppat.1005705.s002.xlsx-TLRIFNG_ClueGOResults3_Function-Unnamed_67

Genes (9): NOTCH2, RASGRP2, S100A8, SAA1, SBNO2, SEMA4D, SIPA1L1, TMOD2, WNT5A
Column: ppat.1005705.s002.xlsx-TLRIFNG_ClueGOResults3_Function-Unnamed_68

Genes (9): P2RX4, RASGRP4, S100A9, SBNO2, SERPINA1, SMARCD3, STAT3, TRAF1, ZC3H12A
Column: ppat.1005705.s002.xlsx-TLRIFNG_ClueGOResults3_Function-Unnamed_69

Genes (8): PAG1, RELA, SAA1, SCARF1, SLC7A2, SOCS3, TFAP2A, TRIM25
Column: ppat.1005705.s002.xlsx-TLRIFNG_ClueGOResults3_Function-Unnamed_70

Genes (7): PDE4B, RGS14, SELPLG, SLC7A2, SOD2, STAT3, TRPM4
Column: ppat.1005705.s002.xlsx-TLRIFNG_ClueGOResults3_Function-Unnamed_71

Genes (7): PDGFRA, RGS3, SEMA4D, SOCS1, STAT3, STAT5A, WNT5A
Column: ppat.1005705.s002.xlsx-TLRIFNG_ClueGOResults3_Function-Unnamed_72

Genes (6): PIK3CD, RHOU, SOCS3, STAT3, STAT5A, THEMIS2
Column: ppat.1005705.s002.xlsx-TLRIFNG_ClueGOResults3_Function-Unnamed_73

Genes (6): PLSCR1, RIPK2, SOD2, TCF7L1, TFAP2A, TLR8
Column: ppat.1005705.s002.xlsx-TLRIFNG_ClueGOResults3_Function-Unnamed_74

Genes (6): PMAIP1, RIPK3, STAT5A, TESPA1, TNFAIP6, TRPM4
Column: ppat.1005705.s002.xlsx-TLRIFNG_ClueGOResults3_Function-Unnamed_75

Genes (5): PRKCE, S100A10, TFAP2A, TLR8, WNT5A
Column: ppat.1005705.s002.xlsx-TLRIFNG_ClueGOResults3_Function-Unnamed_76

Genes (5): PRLR, S100A12, TRIB3, TRPV4, ZFP36
Column: ppat.1005705.s002.xlsx-TLRIFNG_ClueGOResults3_Function-Unnamed_77

Paper: PMC4927120 (part 2 of 2)
